Paper: PMC8253095 (part 2 of 2)
Gene lists read by software from the paper's tables and supplementary files (Rummagene). Names were converted to human gene symbols, whatever the organism studied; row order is not kept.

Column: MOL2-15-1942-s005.xlsx-gene_lists-Unnamed_3
Genes (509): ABCC11, ABCC4, ABHD12B, ABLIM3, ABRACL, ACAD11, ACADL, ACE, ACSL1, ACSM1, ACSS1, ADAM17, ADAMTS6, ADAMTS8, ADH5, ADI1, ADORA3, ADTRP, AGFG1, AKAP1, AKAP7, ALDH4A1, ALOX15B, ALPL, AMACR, AMOTL1, ANXA2, APPL2, ARHGAP12, ARHGAP29, ARHGAP31, ASPRV1, ATE1, ATG4D, ATL2, ATP2C2, ATXN3, AXIN2, B4GALT5, BAG2, BAHD1, BAZ1A, BCL2L11, C17orf107, C1orf116, C2CD2L, C5orf47, CACNA1D, CACNA2D1, CASP6, CCDC88C, CCN1, CCNI, CD46, CDC42EP3, CDC42SE1, CDCA4, CDT1, CENPM, CERS6, CES2, CHD6, CHKA, CHMP3, CLEC16A, CLMN, CLPTM1, COBL, COL4A3, COL9A2, CORIN, COX7A1, CPNE4, CPNE5, CREBBP, CRIM1, CRK, CRPPA, CSGALNACT1, CSTB, CTSK, CXADR, CXCL17, CYB5D1, CYB5D2, CYGB, CYP2R1, CYP4F8, CYTH1, DAAM1, DAZAP1, DDX47, DECR1, DECR2, DEK, DEPDC5, DGKH, DHX29, DIMT1, DLST, DNAL1, DNASE1, DOCK5, DUSP14, DUSP4, DYNLT1, E2F3, EGLN3, EHF, EIF2AK4, EIF4A3, EIF4EBP3, EIF5, ELOVL5, ELOVL6, ENDOD1, EPC2, EPHA4, EPS15, ERLIN1, ESRP2, ETV3, ETV5, EVI5, EXOC3L4, EXOSC7, FAF1, FAIM, FAM107B, FAM162A, FAM3B, FAM53B, FAM76A, FAR2, FAS, FASN, FBXO32, FBXO48, FDFT1, FGF7, FHIP2A, FLCN, FLNB, FNDC3A, FOS, FOSL2, FOXO3, FRYL, FSTL3, FYRD1, GANC, GEM, GFUS, GK5, GLB1L3, GLI3, GLIPR2, GLIS2, GMDS, GOLPH3, GPBP1, GPD1L, GPR137B, GPR68, GPT2, GSTA4, GSTM5, GSTT1, GTF2E1, GTPBP1, GZMM, H2BC12, H4C11, H4C16, HAAO, HBEGF, HBP1, HERPUD1, HEXD, HGSNAT, HHIPL1, HIRIP3, HLA-DRA, HLCS, HMGB1, HNF4G, HNRNPF, HNRNPM, HOXA13, HPS4, HSD17B1, HSPA8, ID1, IFNAR1, IKBKB, ILDR1, IRS2, ITGAV, ITGB5, ITGB8, ITPR3, JPH1, JUP, KAT2B, KAZALD1, KBTBD2, KCNK1, KCTD21, KDM5B, KDM5C, KIAA0040, KIAA1328, KIF21A, KIF26B, KIF5C, KITLG, KLHL38, KLK2, KLK3, KRT19, LAMA5, LAMTOR2, LBH, LCP1, LNP1, LONP2, LRCH1, LRIG1, LRRC69, LRRC73, LRRK1, LYPLAL1, MACF1, MACROH2A1, MAP4K5, MAPKAPK3, MAVS, MCCC1, MCM3, MDH2, MED20, METTL3, MFNG, MFSD6, MKRN3, MLLT3, MLLT6, MLPH, MMP15, MNMIP1, MPZL2, MRPL9, MSI2, MSMB, MST1R, MTA3, MTMR12, MTMR9, MTTP, MYC, MYCBP2, MYL5, MYNN, MYO1G, NAP1L4, NAPEPLD, NDRG1, NDUFB4, NEK10, NFIX, NFKBIA, NIPSNAP1, NKX3-1, NLRC4, NME1-NME2, NPAS3, NPTN, NR1D1, NRIP1, NT5DC2, NUP210, NUP50, NUP98, NXPH4, OGDH, ORAI2, PACRG, PACSIN1, PACSIN2, PAG1, PARP1, PCBD1, PCYT1A, PDCD4, PDK4, PDP2, PEX26, PEX39, PFDN1, PFKL, PGAP3, PGAP6, PHF12, PHKG2, PHYHD1, PIGC, PIGM, PIGW, PIK3R3, PIP5K1A, PLA2G4F, PLEKHF1, PLEKHO1, PLK2, PLXNB1, PNP, POFUT3, POLR2M, POLR3K, POMGNT1, PPARD, PPP1R15B, PPP2R5B, PRDM4, PRDX3, PRKRIP1, PRPF19, PRR14, PRR15L, PRSS8, PSME2, PTGER4, PTPN7, PTPRJ, PUM2, PXDC1, PYGO1, RAB20, RAB27A, RAB40C, RALBP1, RASA1, RASSF1, RBBP7, RDX, REV1, REXO2, RGS1, RGS2, RHBDF1, RHOH, RHOT1, RHPN1, RNF122, RNF43, RPLP1, RPS25, RPS3A, RPS6KA2, RRP12, SACK1E, SAMD4A, SBF2, SBNO1, SCD, SCRN1, SCRN2, SEC14L2, SELE, SEMA3E, SEMA3F, SERHL2, SERINC5, SERPIND1, SERTAD1, SERTAD3, SFXN5, SGPL1, SHISA4, SIM2, SIX1, SIX4, SKP1, SLAIN2, SLC16A6, SLC22A4, SLC25A18, SLC25A3, SLC25A42, SLC25A6, SLC26A3, SLC35B4, SLC45A3, SLC52A3, SLC5A1, SLC61A1, SLC7A5, SMOC2, SMPD1, SMYD2, SNRPB, SORD, SOX4, SPDEF, SPOPL, SPTB, SPTSSB, STAU2, STIM1, STK39, STK40, STXBP2, SUCLG2, TAF5L, TAFA2, TAGAP, TAMM41, TBC1D22A, TBC1D8, TCF7L2, TCP11L2, TEF, TELO2, TES, TGFB2, THRB, TIA1, TIGD5, TIMM10, TIMM22, TINF2, TMED10, TMEM101, TMEM11, TMEM123, TMEM128, TMEM185B, TMEM229B, TMEM42, TMEM87B, TNFSF8, TOB2, TOM1, TOP2A, TPBG, TRADD, TRERF1, TRIM55, TRIM8, TRPV6, TSC22D2, TSPAN19, TTC19, TTC3, TTC36, TTC39C, TULP3, TXNRD2, UBE2G2, UBQLN2, UMODL1, UQCRQ, USP7, VASN, VDAC1, VEGFA, VEPH1, VILL, VPS26B, VSIG10, WASF2, WDR91, WIPF3, WSB1, WTAP, XBP1, YTHDC1, YWHAZ, ZBTB16, ZBTB2, ZBTB42, ZC3HAV1, ZC3HAV1L, ZDHHC21, ZDHHC23, ZFHX3, ZFP36, ZKSCAN1, ZNF184, ZNF273, ZNF280D, ZNF350, ZNF395, ZNF552, ZNF570, ZNF585B, ZNF587, ZNF611, ZNF652, ZNF672, ZNF682, ZNF697, ZNF703, ZNF750, ZNF768, ZNF839, ZXDB, ZXDC, ZZEF1

Column: MOL2-15-1942-s004.xlsx-severson_supplemental_table1-Unnamed_1
Caption: (AR, NR3C1, PGR) and forkhead motifs (FOXA1, FOXA2) (Fig. 2B: sample‐shared, 2D: sample‐specific, Table **S1**)  Table S1. SeqPos DNA motif enrichment at AR sites (shared and sample‐specific)  Click here for additional data file
Genes (269): AR, ARNT, ATF1, ATF2, ATF3, ATF4, ATF5, ATF6, ATF7, BACH1, BACH2, BATF, BCL6, BHLHA15, BHLHE23, BHLHE40, BHLHE41, BPTF, BRCA1, CDX1, CDX2, CEBPA, CEBPD, CEBPE, CEBPG, CLOCK, CPEB1, CREB3, CREB3L1, CUX1, DBP, E2F1, E2F2, E2F3, E2F6, E4F1, EGR1, EGR2, EGR3, EGR4, EHF, ELF1, ELF2, ELF3, ELF4, ELF5, ELK1, ELK3, ELK4, EPAS1, ERF, ERG, ESR1, ESR2, ETS1, ETS2, ETV1, ETV2, ETV3, ETV4, ETV5, ETV6, ETV7, FEV, FIGLA, FLI1, FOS, FOSL1, FOXA1, FOXA2, FOXB1, FOXC1, FOXC2, FOXD1, FOXD2, FOXD3, FOXF2, FOXG1, FOXH1, FOXI1, FOXJ2, FOXJ3, FOXK1, FOXL1, FOXN1, FOXO1, FOXO3, FOXO4, FOXO6, FOXP1, FOXP3, GABPA, GABPB1, GMEB2, GRHL1, GTF2IRD1, HES1, HES5, HES7, HEY1, HEY2, HIC2, HIF1A, HLF, HMBOX1, HMGN1, HNF4A, HOXA10, HOXA13, HOXA6, HOXA9, HOXB13, HOXB9, HOXC10, HOXC11, HOXC12, HOXC13, HOXC9, HOXD11, HOXD12, HOXD13, HSF1, HSF4, IKZF1, IKZF2, IRF4, IRX2, IRX4, IRX5, IRX6, JDP2, JUN, JUNB, JUND, KLF13, KLF14, KLF15, KLF16, LEF1, MAF, MAFA, MAFB, MAFF, MAFG, MAFK, MAX, MAZ, MEIS1, MEIS2, MEIS3, MESP1, MLX, MLXIPL, MNT, MSC, MTF1, MYBL2, MYC, MYF6, MYOG, NANOG, NEUROD1, NFE2, NFE2L2, NFIA, NFIB, NFIC, NFIL3, NFIX, NFYA, NHLH1, NKX2-3, NKX3-1, NR1H4, NR2C2, NR2E1, NR2E3, NR2F1, NR2F6, NR3C1, NR3C2, NR4A1, NR4A2, NRL, OLIG1, PATZ1, PAX1, PAX2, PAX3, PAX4, PAX5, PAX8, PGR, POU2F3, POU3F4, POU5F1B, REST, RFX1, RFX2, RFX3, RFX4, RFX5, RORB, RUNX1, RUNX2, RUNX3, SCRT1, SCRT2, SF1, SIX5, SMAD1, SNAI2, SOX10, SOX21, SOX4, SOX5, SOX8, SOX9, SP1, SP2, SP3, SP4, SP8, SPI1, SPIB, SPIC, SREBF1, SREBF2, SRY, STAT1, STAT4, STAT5A, STAT5B, STAT6, TAL1, TCF3, TCF4, TCF7L1, TCF7L2, TEAD1, TEAD3, TEAD4, TEF, TFAP2A, TFAP2B, TFAP2C, TFAP4, TFCP2, TFCP2L1, TFE3, TFEB, TFEC, TGIF1, TGIF2LX, THRB, TP53, TP63, TP73, UBP1, USF1, XBP1, ZBTB33, ZBTB49, ZBTB7B, ZIC1, ZIC3, ZNF143, ZSCAN16, ZSCAN4

Column: MOL2-15-1942-s004.xlsx-severson_supplemental_table1-Unnamed_6
Genes (97): AR, BACH1, BACH2, BATF, CDX2, CEBPA, DBP, EHF, ELF1, ELF2, ELF3, ELF4, ELF5, ELK1, ELK3, ELK4, ERF, ERG, ETS1, ETS2, ETV2, ETV4, ETV5, ETV6, ETV7, FEV, FOS, FOSL1, FOXA1, FOXA2, FOXB1, FOXC1, FOXC2, FOXD1, FOXD2, FOXD3, FOXF2, FOXG1, FOXH1, FOXI1, FOXJ3, FOXL1, FOXO3, FOXP1, FOXP3, GABPA, GMEB2, GRHL1, HOXA13, HOXB13, HOXC10, HOXC13, HOXD13, HSF1, IRF4, JDP2, JUN, JUNB, JUND, LEF1, MAF, MSC, MYF6, NEUROD1, NFE2, NFE2L2, NFIA, NFIB, NFIC, NFIX, NR1H4, NR2F6, NR3C1, NR3C2, NR4A1, PGR, PPARA, SCRT1, SCRT2, SMAD1, SNAI2, SOX10, SOX4, SOX9, STAT1, TCF3, TCF4, TCF7L1, TCF7L2, TEAD3, TFAP2A, TFAP2B, TFAP2C, TFAP4, TFCP2, ZSCAN16, ZSCAN4

Column: MOL2-15-1942-s004.xlsx-severson_supplemental_table1-Unnamed_11
Genes (174): AR, ARNT, ATF3, ATF4, BACH1, BACH2, BCL6, BHLHE40, BHLHE41, BPTF, CDX1, CDX2, CLOCK, CPEB1, CREB3, CREB3L1, CTCF, DBP, E2F2, E2F3, E2F6, EGR1, EHF, ELF1, ELF2, ELF3, ELF4, ELF5, ELK1, ELK3, ELK4, EPAS1, ERF, ERG, ETS1, ETS2, ETV1, ETV2, ETV3, ETV4, ETV5, ETV6, ETV7, FEV, FLI1, FOS, FOSL1, FOXA1, FOXA2, FOXB1, FOXC1, FOXC2, FOXD1, FOXD2, FOXD3, FOXF2, FOXG1, FOXH1, FOXI1, FOXJ2, FOXJ3, FOXK1, FOXL1, FOXO1, FOXO3, FOXO4, FOXO6, FOXP1, FOXP3, GABPA, GABPB1, GMEB2, GRHL1, HES5, HEY1, HEY2, HIF1A, HLF, HMGN1, HNF4A, HOXA10, HOXA13, HOXA9, HOXB13, HOXB9, HOXC10, HOXC11, HOXC12, HOXC13, HOXD11, HOXD12, HOXD13, JDP2, JUN, JUNB, JUND, KLF13, KLF14, KLF16, LEF1, MAX, MLX, MLXIPL, MNT, MSC, MTF1, MYBL1, MYBL2, MYC, MYF6, MYOG, NEUROD1, NFIA, NFIB, NFIC, NFIX, NFYA, NR2C2, NR2F6, NR3C1, NR3C2, NR4A2, PAX1, PAX2, PGR, RFX1, RFX2, RFX3, RFX4, RFX5, RUNX1, RUNX2, RUNX3, SIX5, SMAD1, SOX10, SOX4, SOX9, SP1, SP2, SP3, SP4, SPI1, SPIB, SPIC, SREBF2, SRY, STAT1, STAT4, STAT5A, STAT5B, STAT6, TCF3, TCF4, TCF7L1, TCF7L2, TEAD3, TFAP2A, TFAP2B, TFAP2C, TFCP2, TFCP2L1, TFE3, TFEB, TFEC, TP63, UBP1, USF1, YY1, ZBTB33, ZBTB7B, ZNF143, ZSCAN16, ZSCAN4

Column: MOL2-15-1942-s004.xlsx-severson_supplemental_table1-Unnamed_16
Genes (98): AR, ARNT, ATF2, ATF3, ATF4, BACH1, BACH2, BHLHE40, BHLHE41, CEBPA, CEBPB, CEBPD, CEBPE, CEBPG, E2F6, E4F1, EGR1, EGR2, EHF, ELF1, ELF2, ELF3, ELF4, ELF5, ELK1, ELK3, ELK4, ERF, ERG, ETS1, ETS2, ETV1, ETV2, ETV3, ETV4, ETV5, ETV6, ETV7, FEV, FOS, FOSL1, FOXA1, FOXA2, FOXB1, FOXD1, FOXD2, FOXD3, FOXI1, FOXL1, FOXN1, FOXP1, FOXP3, GABPA, GABPB1, GMEB2, HEY1, HEY2, HLF, HMGN1, JDP2, JUN, JUNB, JUND, KLF16, MAF, MAX, MAZ, MLX, MLXIPL, MNT, MYC, NFE2, NFIA, NFIB, NFIC, NFIL3, NFIX, NR2C2, NR3C1, NR3C2, PAX2, PGR, SP1, SP2, SP3, SP8, SREBF2, TCF4, TCF7L2, TFAP2A, TFAP2B, TFAP2C, TFCP2, TFE3, TFEB, TFEC, USF1, ZBTB7B

Column: MOL2-15-1942-s004.xlsx-severson_supplemental_table1-Unnamed_21
Genes (162): AR, ARNT, ATF3, BACH1, BACH2, BATF, BHLHA15, BHLHE22, BHLHE23, BHLHE40, BHLHE41, BPTF, CDX1, CDX2, CLOCK, DBP, E2F6, EHF, ELF1, ELF2, ELF3, ELF5, ELK1, ELK3, ELK4, EPAS1, ERF, ERG, ETS1, ETS2, ETV1, ETV2, ETV3, ETV4, ETV5, ETV6, ETV7, FEV, FOS, FOSL1, FOXA1, FOXA2, FOXB1, FOXC1, FOXC2, FOXD1, FOXD2, FOXD3, FOXF2, FOXG1, FOXH1, FOXI1, FOXJ2, FOXJ3, FOXK1, FOXL1, FOXO1, FOXO3, FOXO4, FOXO6, FOXP1, FOXP3, GABPA, GMEB2, GRHL1, HES7, HEY1, HEY2, HIF1A, HLF, HOXA10, HOXA13, HOXA9, HOXB13, HOXB9, HOXC10, HOXC11, HOXC12, HOXC13, HOXC9, HOXD11, HOXD12, HOXD13, HSF1, IKZF1, IRF4, IRX2, IRX4, IRX5, IRX6, JDP2, JUN, JUNB, JUND, KLF14, MAF, MAFA, MAFB, MAFF, MAFG, MAFK, MAX, MEIS2, MEIS3, MLXIPL, MNT, MSC, MTF1, MYC, MYF6, MYOG, NEUROD2, NFE2, NFE2L2, NFIA, NFIB, NFIC, NFIL3, NFIX, NKX2-3, NKX3-1, NR3C1, NR3C2, NRL, OLIG1, PAX2, PGR, REST, RFX1, RFX2, RFX4, RFX5, SCRT1, SCRT2, SNAI2, SOX10, SOX21, SOX4, SOX5, SOX8, SOX9, SP2, SP4, SRY, STAT1, STAT4, TEAD2, TEF, TFAP4, TFCP2, TFCP2L1, TFE3, TFEB, TFEC, TP53, TP63, TP73, USF1, ZBTB33, ZBTB49, ZSCAN16, ZSCAN4
